Gene lists read by software from the paper's tables and supplementary files (Rummagene). Names were converted to human gene symbols, whatever the organism studied; row order is not kept.

Genes (1070): DDX1, PGM2, YWHAQ, FXR2, RPN2, UGP2, TMOD3, C1QBP, TMEM43, RPL31, BLVRA, SAMM50, UQCRC1, EIF2S3, PUM3, G3BP2, COTL1, VARS1, TOMM22, EIF4A2, CNDP2, SEC61A1, LTA4H, ACLY, SMARCA4, UTP14A, PA2G4, GOT2, EHD2, KRT18, POLR2B, HSPA1B, SSR4, H4C1, GPD2, SNX3, POFUT1, SH3GLB1, GNB2, UPF1, YWHAZ, PSMC4, PRPF6, CHMP4B, PCBP2, EIF4H, PSMD4, IDH1, PRDX5, OAT, TWF1, IARS2, DDB1, NUCLEOLIN, NCAPG, PNN, TUBA1C, EIF4B, WARS1, CAST, SRSF11, RPL30, VIM, GEMIN5, GRSF1, DDAH1, THRAP3, DPP3, PDCD11, REEP5, GFPT1, UGDH, RAVER1, HK2, NANS, LUC7L2, CPNE3, TCEA1, AHCYL1, RPF1, MYG1, VPS26A, CHORDC1, EIF3B, EZR, HSDL2, WDHD1, HCCS, HNRNPAB, SRRM2, TBCB, SET, PDIA4, CHD4, EIF3E, RPL10A, RRM1, RNH1, RAB14, PYGL, NUDT5, CNN3, SF3A3, ANXA1, NIFK, HYOU1, EIF3C, RPL3, DEK, HSD17B12, ALYREF, PSMA3, ZYX, UCHL5, VPS4B, BASP1, EFHD2, GLUD1, CRYZ, SLC25A6, RPS3, SLC25A24, SMS, RPS12, RUFY1, CCT6A, DTYMK, CHCHD3, FLII, S100A10, DNMT1, XRCC5, RALY, PRDX2, RPL35, SNRPA1, COPS6, PABPN1, CAPRIN1, TOMM5, TXN, RPS18, TPM4, SEC24C, PTMS, GNB1, HSD17B11, NOLC1, ZC3HAV1, EIF3K, NOP56, PDIA3, RPA1, SRP14, RCC1, RPL4, COPS4, FASN, RPS17, DPYSL2, PAFAH1B1, ESYT1, PGK1, PFKM, RPS5, DCTN2, TRMT10C, EIF4A1, PFN2, RTCB, SNRNP200, PSIP1, RBM39, CCT3, GFPT2, TKT, GSS, PSMA5, DLST, STRAP, COX4I1, BAG2, MANF, PSMC3, DUT, TRAP1, CAP1, HEATR1, SF3B2, OLA1, PTGES3, PLIN3, ACSL3, LUC7L, ADSS2, PRKAR2A, USP39, RRP9, ACADM, SRPRB, NUMA1, APEX1, GANAB, ATP5F1B, PRDX6, S100A13, UBA6, CTNNA1, TPI1, NOL6, BZW1, PSMA6, TMEM33, PFDN2, BOLA2, IQGAP1, HM13, TFAM, UBE2L3, CAT, U2SURP, ARPC1B, SSRP1, S100A11, STIP1, ATP2A2, FSCN1, LRPPRC, RPL12, ACADVL, GMPR2, IKBIP, DDX3X, GMFB, CALU, PDAP1, APRT, ATP1A1, EIF2S1, DSTN, TUBB, SAR1A, EIF3L, MTHFD1, CYB5R3, CNBP, CNPY2, NASP, HDLBP, PSMD12, EIF3D, HADHA, RPL23A, HPRT1, METAP2, ATP2B1, RPL22, RHOC, CAPN1, RPSA, PHF5A, GRPEL1, TNPO1, SF3A1, PSME1, ELAVL1, EIF2B2, RPS8, SSB, CSNK2B, YARS1, ACAT2, DR1, EEF1A2, HAT1, ZC3H15, TPT1, FUBP3, NOL11, H1-10, CDC5L, SERPINH1, RPS24, ZMPSTE24, SAMHD1, SART1, ACOT7, NAP1L1, MKI67, GCN1, RPS11, NUFIP2, EBNA1BP2, PDCD6IP, DRAP1, EIF2AK2, HNRNPA1, COPB1, EIF3G, EEF1A1, TIMM44, RPS16, RAB6A, RPL23, LAMP2, CSE1L, EXOSC6, VDAC3, SFN, PSMA1, ATIC, MDH1, ACTG1, VAPA, HSP90B1, PTBP1, CANX, RPS23, MAGOH, FASTKD4, KPNA2, KIF23, PFKP, SLC25A13, TYMS, MRTO4, YWHAH, SOD1, KLC1, DYNC1H1, HDGF, HSP90AA1, GSTM3, SAE1, YWHAG, EIF6, HNRNPD, RPL36A, PYGB, MYH9, RPL21, USO1, LMNB1, TFRC, CYC1, KHSRP, GPS1, HSPBP1, KTN1, ACIN1, RPL13A, FBL, MAPRE1, EIF3M, ACTN1, SNRPD2, IDH3B, RPS7, VDAC2, MYL12A, RPL18, SNX6, ANXA11, PSMA7, SFPQ, SNU13, UBE2S, ATP1B3, BUB3, EPB41L2, SMC4, HADHB, PABPC4, CLTB, DDX42, RHOA, DLD, SF1, CACYBP, CCT7, PSMD11, ANP32A, HSPD1, HPCAL1, NT5E, PSMC2, SRSF2, ATL3, RPL10, TLN1, GMPS, TUBA4A, VDAC1, ABCF1, DENR, BRIX1, ALDH18A1, RPLP0, AHNAK2, TOP1, SDHA, PRDX4, ZPR1, ACTR2, AP1G1, HMGB2, PRDX1, GTPBP4, FDPS, CDV3, CAPZB, NTMT1, OXSR1, CDC42, CDK6, ETFB, DNAJC9, RBMX, FKBP4, PSMB6, RPL6, ITGB1, SNRNP70, DDX19A, API5, LMNB2, EIF3H, DDX39A, FABP5, RBM8A, NHLRC2, FKBP1A, ERP29, TPR, RPL24, H1-0, TALDO1, RPS10, PEA15, ACOT9, TAGLN2, GDI2, CCDC124, PFAS, RPL17, EPRS1, UBE2M, ACTR1A, MTDH, EGFR, CSDE1, DDX27, SRRT, DLAT, PPIA, LAMP1, RPL26, HNRNPUL1, ARHGDIB, POLR2H, PGM1, CTTN, SLC25A5, CPNE1, SURF4, OGDH, DYNC1LI1, NOP58, ADRM1, RPL34, KPNB1, TBL3, CALM1, ADH5, COPB2, HNRNPA3, RPS27, PSMD13, RPS28, ABHD10, PGD, TPD52L2, ECHS1, RPS25, TM9SF4, MSH6, NSUN2, DKC1, TARDBP, SOD2, DECR1, SF3B1, MARCKS, SNRPB2, PDCD5, CTSD, TOMM34, PUF60, PPME1, TUBG2, COPS2, DNAJA1, HARS1, CAVIN1, PLOD3, H2AZ2, RPL27A, NPM1, ERLIN1, RPS15A, EIF1AX, GLO1, YWHAB, TTC38, ADSL, RPL8, RAD23B, HNRNPK, NOC2L, KYNU, LDHB, CORO1B, PCNA, RPLP2, NACA, RPN1, PSMD8, HSPA4, RPL14, PSMD1, DDX18, RPS21, RTRAF, CAND1, FLNC, SMC2, CSNK2A1, DYNLRB1, HK1, RAB1A, ANP32E, PTMA, BCLAF1, UNC45A, EFTUD2, AARS1, EEF1B2, GSTO1, HSD17B4, PPIB, PPP1CA, SLIRP, PSMC5, VAMP3, RAB7A, ALDOA, CAPG, MCM4, AP2A1, ABCD3, GAPDH, UBE2N, NUDCD1, HNRNPC, USP5, BSG, HMGN2, TRIP12, MAP4, MAP2K1, ELOC, CCT4, VASP, VPS35, NAMPT, GAR1, MDH2, PARP1, STAU1, MYO1C, NONO, MACROH2A1, PRMT1, NPEPPS, SRSF6, NCKAP1, TSLIG3B, ATP5F1A, AGPS, SLC1A5, ATP1B1, HMGA1, UBB, ALDH1B1, NNT, SRPRA, EIF5B, TMX1, UQCRC2, SAFB, EIF2B1, ANP32B, UBR4, CUL3, LARS1, SRSF3, PRPF4, GART, ECPAS, TXNDC5, HSPH1, PDHB, HNRNPU, FUS, AK1, CDC37, DDX47, EHD1, DNAJA2, MATR3, SARNP, SRM, MCM7, CD44, RPS20, GNPNAT1, CFL2, PRPF8, MCM6, SEC31A, BYSL, DARS1, NOP2, STAT1, CAPNS1, RAB21, DDX21, LAP3, PTPN1, PREP, RPL9, UBQLN1, TOP2A, SORD, LMAN1, TXNRD1, PDLIM1, SFXN1, TARS1, ACO2, DDOST, DRG1, ABCE1, MAGT1, PSMD7, ERH, RAE1, YWHAE, BOP1, CAV1, ZNRD2, CAPZA1, SEC22B, ATP6V1E1, PRPF19, SRRM1, YBX1, AHNAK, HSPB1, DHX15, SPATS2L, YBX3, HACD3, RPS6, SNRPD3, GLS, CFL1, PFDN6, VAT1, DDX39B, FERMT2, XRCC6, RAN, LRRC47, TRA2B, HNRNPH1, PES1, PEBP1, OCIAD2, PSMD3, RAB11B, GOT1, PAK2, SNRPB, MRPL49, RPL15, ARPC2, LETM1, CDC73, IPO5, TBCA, ACTR3, LASP1, UBA2, RPL13, PRKCSH, MAT2A, SRI, WDR36, PSMB1, ANXA6, DNM2, CARS1, CLTC, NCAPD2, WDR1, RARS1, HNRNPM, RPA2, U2AF2, COPG1, IDH3A, MIF, PALM2AKAP2, SERBP1, EMC1, RPL7, PABPC1, DBNL, RPL27, PHB1, H2BC9, CCAR2, STAM, SMU1, PPA1, RIC8A, PITPNB, APMAP, EEF2, DNM1L, EWSR1, TCOF1, SF3B3, HSD17B10, GNAS, VCL, SMC3, UCHL3, GNG12, SEPTIN7, BCCIP, MAP1B, SCFD1, SHMT2, TOMM40, PSMD6, RRM2, FUBP1, ATP5PD, PDLIM5, XPO1, SLC25A3, RRP12, RPL18A, PPP2R1A, PAIP1, ATP5F1C, CORO1C, SH3BGRL3, CCT5, RHOG, WDR12, RRBP1, USP14, RABGGTB, CCT8, RBM12, LDHA, RANBP2, PKM, TCP1, HNRNPA2B1, HSPE1, SRP68, ENO1, AP1B1, RPL36, STMN1, SYNCRIP, ERO1A, SSBP1, PHGDH, NUP205, RBM14, ILF2, PRMT5, GLRX, SLC16A3, WDR77, EIF5, ALDH7A1, XPOT, CBX3, NAT10, RAB10, SRSF7, HNRNPA0, MRPS22, NDUFA5, ALDH9A1, BPNT1, COPE, VCP, MCTS1, IPO4, FARSB, CIAO2B, ATXN2L, PSMD14, SSR1, PNPT1, AHCY, NUP155, SLC25A11, RUVBL2, EMG1, TXNL1, MYBBP1A, VAMP8, CTPS1, BCAP31, TMPO, ITGA2, WDR3, EIF4A3, CAVIN2, FLNB, G6PD, RPS9, GDI1, PFN1, G3BP1, PRPF3, FEN1, XRN2, TMED7-TICAM2, CKAP5, CCT2, DIAPH1, DYNC1I2, PPM1G, SEPTIN2, SUPT16H, HSPA5, UBAP2L, PSME2, MYL6, PFDN5, ARHGDIA, PCMT1, PARK7, RSL1D1, RPS19, PSMA4, COPA, PSAT1, FH, EIF2S2, PSMC1, NUP210, MTHFD1L, ARCN1, NDUFS1, OTUB1, FARSA, LGALS1, UBE2G2, BZW2, NCBP1, EXOSC7, ANXA2, SLC7A5, CUL2, MSN, RPL5, MSH2, DNAJC7, UBA1, CLTA, COPZ1, DHX9, HNRNPL, ETFA, EIF4G2, SRSF9, RPL28, KHDRBS1, KARS1, PSMB3, HNRNPF, PLEC, ARF4, MCM5, ATP5PF, ETF1, HNRNPH3, SND1, RPE, VRK1, PRKDC, UBTF, FTSJ3, OSBPL8, EEA1, COMT, NUP93, ACACA, CAD, CAPN2, HINT1, GET3, ANXA7, PSAP, KPNA4, SPCS2, RUVBL1, ILF3, TOMM70, EIF2A, FKBP10, EPHA2, SRSF1, ATP5PO, GLRX3, SBDS, TMED10, PFDN4, CALR, NLE1, PDIA6, GNL3, PRDX3, PSMD2, PNP, NUP98, EIF3A, CSRP1, PSPC1, RPS3A, RPS4X, RPL38, TUFM, PRPS1, SQSTM1, CKAP4, DNAJC8, DDX46, ERP44, TRMT112, ELAC2, STOML2, IMMT, ALDOC, DNAJB1, PPP5C, DHX30, HMGB1, RBBP7, NDUFS3, SMARCA5, NAP1L4, HNRNPR, AK4, DDT, LRRC59, NSF, RPL11, SEC23A, TRIM28, ACAT1, ANXA5, DBN1, ACO1, CBR1, RAB5C, NUDC, RACK1, LRRFIP1, LMNA, HSP90AB1, SPTBN1, RPL19, ARPC4-TTLL3, DDX5, TWF2, AIMP1, RANGAP1, DDX6, PGAM1, HSPA9, ACTN4, PSME3, DDX17, SLC3A2, GSTP1, CLIC1, ST13, RPS2, EIF1, MCM2, PAICS, MCM3, SLC2A1, ASNS, ATP5PB, PPID, GPI, PDHA1, SEPTIN9, LYAR, PHB2, GCLM, WDR43, MTA2, DNTTIP2, PSMC6, IPO7, PGAM5, AP2B1, UMPS, RCN1, KIF5B, AK2, TRIM25, RPL7A, SKP1, HNRNPDL, CS, CHCHD2, RPS13, MAT2B, PSMB2, PCBP1, TXNDC17, FKBP3, RANBP1, TMSB4X, EIF5A, IARS1, RBM25, LONP1, HSPA8, EIF3I, RAB18, ATOX1, OPA1, GSPT1, ATAD3A, NIBAN2, BAG3, IMPDH2, MYOF, P4HB, SEC11A, PLS3, RPS14, MRPS27, ARHGEF2, EEF1G
Column: Table_2.xlsx-Supplementary_Table_2-Gene_names
Caption: in VLDLR-I and VLDLR-II overexpressed cells compared to control cells ( Figure 5A , **Supplementary Table 2**)  Click here for additional data file

Genes (6): IL1B, CEBPB, VLDLR, STC1, ICAM1, HMGA1
Column: Table_1.xlsx-Supplementary_Table_1-Gene_ID
Caption: (26), and HMGA1 (27), were upregulated during serial passage ( Supplementary Figure 1A and **Supplementary Table 1**)  Click here for additional data file

Paper: PMC9767959
